Source: Rummagene, which extracts columns of genes from supplementary tables. Genes are given as human symbols even where the study used another organism, and not in the table's order.

Genes (1722): TMED10, OLIG1, MAST1, EGLN1, RAB39B, SPRYD4, KLF2, POU4F1, DCAF13, LYPLA1, MTF2, BCL11B, GABRD, FOXK2, RPIA, CLCN3, ETF1, IGSF21, FIBIN, UQCC1, LINGO4, C1QTNF3, KLHL5, PAF1, DUSP4, PIGF, PTPRE, PHF12, TAX1BP3, TNFAIP6, CCM2L, MXI1, GALNT10, POU2F2, FBRS, ST7, TRIM28, PCBD1, FABP4, VAPB, FBXO33, SNF8, MANEAL, SLC16A2, ATP6V1G1, SPTSSA, COQ10B, PRPH, RRP9, RUNDC3B, NRTN, DNAH1, ADAMTSL1, SRGAP1, CACNG4, PRDX2, CMIP, MRPL44, SYNGR1, UBE2Q2, PDE4D, NCS1, RNF128, RBM14, MAPKAPK2, CDH11, HSF2, NDUFB7, MCM6, RHO, BNIP1, EBPL, LAPTM4A, PURB, RAB7B, ZNF346, TLL1, SFRP2, SOBP, METTL21C, LRRC10B, N4BP1, ARCN1, SIN3B, RASGRP1, RAB2A, GPC3, MAFA, RTN4, ESPN, LIN52, BRCC3, MBLAC2, HIGD2A, ZNF365, COQ5, CDKN2AIP, NPTN, FRMD3, ANTXR1, DNAJB13, YRDC, SLC25A1, MRPL50, LAMP1, RHOB, APLN, UNC13B, GP9, GADD45B, HCN4, TGFB1, RAB39A, KCND2, ARPC4, MAML2, NSFL1C, PCDH17, RHBDD2, ASPHD2, ADRA1D, PYCR2, TMEM158, CYB5D2, PSMD1, MIEN1, SLC30A5, RBM46, CD74, SLC9A9, CETN3, NPFF, PPP6C, SLC6A20, PSMA5, MYBL1, ABI1, ANKRD52, PGLYRP1, BUD31, MKRN2OS, TSN, ANKH, NAPA, HNF1A, LPCAT2, UAP1, EPHA5, ADAMTS18, KCTD1, SHF, VKORC1, MOCS3, HS6ST1, EFNB2, PNKD, INO80E, KCNK3, PPP1CA, SESN1, LHFPL4, BMPR2, EIF3M, HDAC1, RGS18, NUDT3, PFDN2, SOX11, C1QL3, LAMTOR2, CDK19, NTNG2, PIM3, CCDC184, NT5DC2, FOSL2, AAGAB, MCM7, WDR82, SAP30L, ANAPC5, NRARP, CREBL2, ASIC1, CDR2, PHTF1, ANKRD40, MAG, SRP72, STRADA, PGM1, LGI4, TIA1, RGS16, PRKCA, SATB2, BCL7A, PRCC, MYLIP, TEAD1, RHOBTB3, SAMD14, UBE2K, SLC25A10, HOXA1, RALGPS2, PEX3, BAX, CA11, COLGALT1, KLHL32, RASL12, SLC10A6, TBC1D22B, SIAH2, LAMTOR1, UBTD1, DNAJC25, DPM2, ARHGAP22, PPP5C, URB1, CAMK2N2, REPS1, PLK1, ATP6V1F, KCTD5, TAF13, TTBK1, SAYSD1, SGCE, DHDDS, B4GALT5, TRIM7, UBASH3B, OAZ1, NAGLU, APPBP2, TMEM17, PPP2R3A, MZT1, NPR1, BRMS1L, IFITM5, IER5, BTK, PPIL4, PSKH1, CASD1, SLC22A4, SERF2, PGAP3, ALDH1A3, FJX1, NIPBL, REXO1, GDF6, AMBRA1, GAS7, UBIAD1, MMGT1, PELI2, PSMB4, RHOQ, GTF2F1, RAB10, RTN2, KDELR2, KCNH1, GPR75, BACE1, TSPAN5, XKRX, CKB, SLC35A1, NEBL, ATXN7L3B, HINFP, FGF18, ANKS1B, LRRC46, FAM171B, NUAK1, NR2F2, RCN1, EGR1, STMN4, CADM3, RASGEF1B, NENF, MSL2, DPH3, POLR2K, MAPK8, METTL6, LONP2, NKRF, TMEM115, TOMM7, PBX3, PSMD13, BTBD10, ELAC1, THEM6, AHSA1, KCTD2, PSME3, CYP26B1, DEPDC1, SFN, TRAK1, NWD2, HDAC5, PPP1R9B, SLC25A25, TRABD2B, SOX12, DERL1, CCNL2, FCHSD2, CADM1, MEN1, YIPF4, HS3ST3A1, EGR3, ENO2, RAPSN, ACTR6, UFL1, TM4SF4, CBLN3, NELFB, MIB2, MAZ, FEM1B, PDE1C, PRPF39, QTRT1, GFRA2, MLX, MMD, CHST2, FBXO4, CDH19, SUGP1, INPP4A, UBALD2, SHISA3, CHP1, OSBPL7, COX15, MMP24, CCT4, HPGDS, CELF4, MEF2C, KLHL8, UBE2Z, ARHGEF10L, NCK1, CLDN11, DENR, DDX56, MEX3A, SYT4, POFUT4, RAPGEFL1, DAP, RGS10, FOXD2, EXOSC7, HACD2, RASL11B, MORN2, MSMP, GSG1L, CAV2, EPB41L4B, BBS5, ABHD17C, DNAJA2, NAA20, LIPT2, GLUD1, BMP5, BBC3, ING5, MTMR7, CBFB, SHISA2, RGCC, IREB2, MBD3, IQSEC2, MAK16, CCDC73, MRPS18A, RNF169, CD248, FOXO1, DOK5, HOXB2, UBE2G1, ZDHHC13, PDCD5, NMT2, ACVR1B, TMEM170B, MTSS1, CDK8, ARL8A, SUMO2, WASF3, OBSL1, SPDL1, SLC25A30, EBI3, NOG, CDC50A, APH1B, CD180, MMP14, NEURL1B, LCORL, TMEM151B, CMC1, MAPK13, TACSTD2, EIF4ENIF1, PHKG1, MED25, POPDC3, ZC3H12B, SNX33, PITPNC1, PSME4, SFRP1, DPYSL3, UROD, PRELP, ALPK3, DLL4, KCNIP2, ICMT, RHOT1, PEX11B, CNN3, TMEM160, POMP, EIF1, STMN3, NUS1, CPT2, SBK1, GNE, REEP3, NPRL2, NUDT12, GTF2H3, CAPN6, FOSB, VAPA, RHOJ, CELF5, PCF11, SRRM4, SNX3, SMG5, THBD, SLC2A10, GDPD3, CELF2, GATA3, NME1, ILF2, SCN2B, YIPF3, TRIB2, LHX6, TADA2B, DDX25, CCDC87, CHCHD5, PSMD3, VCPKMT, SGSM1, MN1, PSMB1, TMEM11, LIMK1, MRPL16, TRIM46, CREB3L2, CAPN7, MAN1C1, PIGA, IDH3B, RIIAD1, DUSP7, YWHAH, PSD3, SPAG7, PTDSS2, TAOK2, FANCF, SF3B5, CCDC146, NAA50, NOVA1, ZBTB41, TMEM278, MRPS26, TOMM40L, EXOC8, SAV1, MB21D2, KCTD3, HDAC3, CLUH, CMTM8, AGPAT4, SLC41A2, GDF11, NEK8, SYT13, KCMF1, ZNF609, SMOX, BET1L, GCLM, CDC50B, RARG, AASDHPPT, MIB1, TIPRL, LHX2, FXR2, PPP1R36, LURAP1L, UNC45A, TBCA, ETV1, SLIT1, HAO1, RDH10, PGAM1, MEX3B, RND2, DYNC1LI1, GABBR2, TMEM161B, UBE2R2, JAZF1, HPDL, MYH3, DTWD2, PUM1, RPS8, TRAM2, GABRB1, BLOC1S4, PANK1, ACY1, DRAXIN, SFT2D3, LAMA1, SUMF1, CRLS1, SOCS3, ALDH1L2, PTBP1, EHD4, COX16, DRAM1, FBXL7, RAB8A, WFIKKN2, ALYREF, RRAS, DKK2, RNF103, PPP2R5B, PGPEP1, ZC3H10, SDHAF1, NFRKB, PREP, UBE2C, RASA2, GNG10, SEC61B, ATG4D, MDH2, SLC27A4, KLF3, PRMT8, RBM47, TIMMDC1, COA7, FGD1, FAM131A, MRPL49, FSTL3, TRIM41, NPPA, RASGRF2, UHMK1, RABIF, SPIN4, PFKL, AMH, CLEC2L, GABARAP, LYRM4, RAB1A, DNAJC6, ZMYND11, TRIM62, GGT7, PRRX1, TPPP, MARS2, SNTB2, CCDC43, MAP2K1, KDELR1, RUNX2, DNAJB5, KIAA1958, SHISA4, MEAF6, FNDC8, MED6, SRP19, JAKMIP1, IER5L, ANKRA2, RGS4, MSTN, CCDC122, KCNK5, NSMF, OSGIN2, ARPC1A, CDK14, INA, THRB, CARM1, MTX2, PDK2, CYP1A2, RPL37A, TMED9, FOXQ1, CYP7A1, MTMR6, RAC1, POLB, TMEM178A, TINAGL1, FAM89A, CBX8, WDR7, ALKBH5, HNRNPD, HACD1, ITIH3, IDH2, GJC3, TRPV4, BARX2, LBH, EIF4G2, DOLPP1, CLCN2, RTN1, ENHO, LEF1, RARA, SIK1, OSTF1, DNAJB1, PGS1, SUPT16H, SELENBP1, VCL, LIX1, ARL5A, LYRM2, GGCT, METTL3, INSC, CORO1A, TMED1, SFRP4, ITFG1, RBP1, DRG1, HTRA1, DEPDC1B, RGS9BP, PAK2, SLC35D1, KRAS, TBC1D23, EXOSC3, SRP9, MIS18A, CBR3, DUSP1, NF2, MGAT2, CRMP1, RAB12, SF3B4, ZDHHC18, FOXJ1, ANKRD54, AK7, RPL24, NTS, IHH, FBN2, EPHX4, HHEX, ING2, KCNE5, PTPN9, LASP1, GPR17, FGFR1OP2, XXYLT1, CABP1, TCF24, TNFRSF12A, KCNAB1, WDR33, IKZF2, EIF1B, WNT10A, PACS1, MAGI2, KLHDC10, SP9, NGRN, FOXC1, CAMTA1, LURAP1, GLS, TNFRSF11B, HOGA1, NT5C3A, MTCH1, RC3H2, TMEM255A, TMEM229A, LYRM7, SDF2, FZD1, CEBPE, CSGALNACT2, EFHD2, MOB4, PAX5, ASPNAT, TGFBR2, ZMAT4, SLC6A7, SMYD3, PPM1H, TBR1, ZZZ3, SERP2, HCN2, BHLHE40, APOLD1, STK16, CBX7, SFXN1, ARHGAP26, SORD, PDHB, KCTD20, CREB3L1, EXOC5, TRPC6, VPS37D, HERC1, WDR55, ALG3, TIAM1, MCOLN1, EAPP, UBQLN2, S1PR4, P3H2, ZCCHC24, KLF9, CCL22, ZMAT5, EPC1, TALDO1, SMAD3, TAF8, SHTN1, VPS72, GPHN, NUP54, PSMD12, AIDA, ADCY1, RASL10A, SHE, VPS51, VPS54, GLRB, FREM2, ADAMTS16, SLC25A34, PDPK1, RTCB, P2RY13, RNF38, SPRTN, OAZ2, STC1, RPS6KB1, NDN, PRADC1, DND1, BNC2, ZMAT2, MSC, RAB22A, GPR157, DESI1, XPO4, BGN, BEND5, PGAM2, CHAC1, YIPF7, PHF5A, CHPF, POLR2I, KDM7A, NANP, ARFGEF1, SPPL3, RBMS3, VTI1B, MMP16, YEATS4, USH1G, CTXN1, FSCN1, ACMSD, USF2, ISOC1, PPTC7, UFSP1, NPAS3, KCNMB4, GMFB, NAT10, ABHD15, CHRNA10, MPZL1, NAV3, BRINP2, RGS1, TAF12, HHIP, OLA1, RPRM, SH3BGRL3, ITM2C, PDF, RARB, TOR1B, TXNDC17, ETS1, INTS5, RAB5A, METTL5, RNF40, ARRDC2, STRN3, TMEM186, IPO9, YDJC, COPS5, HARBI1, GOLT1B, MYL7, TMIE, UBAP1, FBXW7, DHPS, UBE2A, SPOPL, MED27, PLCXD2, MRPL38, FADD, PKDCC, TOR1A, HOXA5, CEPT1, PAN3, HSF5, LMOD1, CHMP4B, CYP26A1, ZNF207, CKAP4, PRDM6, ST6GALNAC5, MRPL12, PHB2, TMEM14A, TMEM240, GFOD1, CYLD, RALA, SFRP5, DHX38, ELK3, CFAP20, SMC3, CRY1, PSMB7, NPAS4, QDPR, FOS, KCNJ3, TMEM167B, SSNA1, CABP7, CDIPT, POLR3H, FAM32A, HACL1, LEKR1, GYS1, DYNLRB2, SLC35F5, TNFSF9, SMS, GNG11, TIMM8A, CHMP5, DNAJB9, SPIN1, OCSTAMP, LRRC75A, WWOX, MFF, EWSR1, AARSD1, MYH7B, KCNQ3, MEX3C, ID4, SRF, TRIM68, FBXL19, ARAF, KBTBD8, G0S2, TBX2, TBC1D19, SLC25A42, TBC1D13, CTHRC1, TANGO2, SRP68, TRNAU1AP, HSPH1, RRP1, MYO1E, LIMCH1, FUNDC1, SV2A, YPEL4, MEIS1, ATG7, SESN3, ARHGEF3, FRMD5, EFNA3, ZC3HAV1L, BIRC5, NPTX1, NCBP2, HAS3, ZDHHC5, FZR1, PSMC3, UBE2Q1, SLC9A1, ZSWIM4, RASD1, TSPAN6, HOXA7, FAM199X, SEMA3D, DISP2, CSTF3, IFFO2, KCNIP3, ENKUR, CPSF4, CCNL1, KRR1, GADD45A, LARP6, FEM1C, VCAN, GPR88, ADCY5, USP3, DEGS2, CNTF, LSM8, UHRF2, KCNIP4, RFNG, DNAJC3, KCNAB2, HOXB5, BCDIN3D, SPTLC2, PPID, ADAMTS15, TP63, E2F4, PITPNA, THYN1, HOMER1, PHEX, FOXP1, GDF10, SIX5, SEC61A2, KLHL42, ATF2, DHX40, SLC25A32, SVIP, PGLS, PRKRA, ARHGAP42, PAXBP1, CSTF1, TMEM38A, EZH2, DPF1, NR3C2, KLHL10, IGF1R, GADD45GIP1, UBE2H, ATP1A2, PNMA1, HLF, ARRDC3, FSBP, BMP6, SRI, CDH6, NOL4, RAB11FIP5, RAB25, MNAT1, SIGMAR1, DDX47, ARHGAP35, GNA14, GPX4, HAS2, CXCL14, USP48, PPP1R16B, THSD4, SLC25A36, INHA, COMMD3, ABHD8, TRIM9, NR2C2AP, MCHR1, HSD17B13, FZD8, KCNH3, TMEM178B, UQCR10, CELF3, NEGR1, GRID1, VAT1L, FAM81A, FAM181B, SERINC4, CHD1, CDA, NXPH4, WNT2, BMP1, SLC19A2, EPOR, COX6A1, SLC4A8, NXPH3, FTSJ3, TNNC2, PNRC1, CNIH1, HES1, MMS19, RCE1, LIN7A, PRKG1, PLEKHO1, HBS1L, FMNL3, ELF2, GPR27, RPF1, PTK6, PCIF1, ARIH1, ZSWIM3, FBXO32, CKS1B, ZNF827, ALX4, RRS1, KSR1, ZBTB44, LRRC73, CPXM1, COPE, GOT2, LPXN, GABARAPL2, EXOSC6, MRPL15, PDZD4, CACNG1, PRICKLE2, PLXNA3, SRM, ADAMTS5, POLR2D, ZDHHC8, WDR24, SFXN5, LIX1L, ARL1, DNAJC19, TRPC4, RABL3, BUB3, MAPK8IP1, SETD7, RPP25, EXOSC4, COPZ1, ZSWIM5, GNL2, OSTC, NKAPL, TNKS2, FAM171A2, FGF9, ACOT12, PCYT2, MRPL51, PKN2, DEPDC7, FZD4, PYGM, NPM3, EPHB4, AK3, RASL11A, TCF23, KHK, SMYD2, CACNB1, USP12, ABLIM1, PDLIM4, STK32A, NEDD4, RUNDC3A, SPEF2, KLHL21, OSBP, NDNF, COL23A1, COMMD4, DPT, KIF2A, HCN1, ATRN, JOSD2, DDX49, SYNPR, UBE2V2, TEX261, STRIP2, COTL1, MAX, RNF2, CST7, EMC4, ST8SIA2, WNT6, PIAS4, TM6SF1, LMBR1, SYT14, NCOA7, RBM22, KISS1R, PTGES3, XKR6, FZD7, SMAD9, RAB28, EIF4E2, OLFM2, PSMD14, LIMK2, ANGPT4, PMM1, PEA15, FZD9, CLEC14A, FN3KRP, PSMD7, DPYSL2, TESC, SSPN, PRDM11, TPRG1L, CCDC149, SLC25A20, POLDIP2, NANS, RBFOX3, UGCG, ILDR2, ITPKA, GOLPH3L, VTA1, PELO, MSX1, CBX2, EHD2, GMPR, RDH14, BCL7B, ARMC1, ZNF618, DCTN5, PDLIM5, ATG3, CALU, CHP2, STX1B, GIT2, TMEM167A, TRIP6, WAC, BRPF3, PPM1L, DCUN1D4, POLR2C, ARG2, TTC39C, BRINP1, SV2C, HOXA2, ZNF503, PID1, RNGTT, UTP3, VCPIP1, TSPAN17, SOWAHA, PGGT1B, LMBR1L, INSRR, SNCG, ACVR1C, PPP2R5A, CGRRF1, HTR2A, NATD1, EPC2, LSM1, HAPLN4, ALKBH7, FAM131B, CABLES2, TADA1, FITM2, GTPBP10, NKAIN1, MLYCD, MMP13, TAF10, POLDIP3, KCNJ11, FAM168A, SNX15, PGK1, ALOX5AP, TRMU, ABRA, PLLP, PCSK1N, CSDC2, CKS2, MTRF1L, INHBE, CLTB, MRPS35, MINPP1, GLS2, FBXO22, AP3S1, RASSF10, ELOVL5, DGKZ, WDR91, PIAS3, PELI3, ZNF385B, EEF1E1, TMEM88, ARHGEF7, SOAT2, CAMK2N1, XYLT2, MCC, DPH2, SGCB, PRKCQ, HS2ST1, VAMP8, UFM1, GALR2, EFNA2, STEAP1, TRPC1, TCF7, BRD8, CACNG3, DLGAP1, METAP1, SHH, IFT57, FBXW11, ZNF703, SGK1, SNAPIN, AP3S2, ERN1, SNX7, ACBD3, NME3, EFNB3, CUL2, KLHL29, PTPN4, ALDH1A2, SLC35B1, MYO5C, NELL1, RFC3, DES, NSG1, BCL7C, OAF, STXBP3, DAGLA, APOBEC2, SIX1, SNX30, SSBP3, MATR3, PPWD1, ASF1A, RAB11A, ATP6V0D1, MAP10, MORN4, FCHO2, RPN1, RAB21, PCDH1, PRKCZ, SMURF1, DIO3, CCND1, SYT7, DEPDC5, STOML2, METTL24, TIMM17A, EIF2S2, ASB7, STIM1, RAB20, TPK1, FBXO45, KLHL40, MYADML2, DUSP6, PSMA8, SLC25A28, FGF14, CIAO1, XTBD1, RABGAP1L, THOC3, MAP3K7, TTC17, GPX8, NAB2, RAB35, ARPIN, SLC9A4, PPM1D, MAGI1, CHSY1, RAB15, EHF, SOCS7, RAP1B, GLCCI1, PDGFB, EXOSC2, PPCS, MAPKAP1, TSLIG1, CRTC2, PHYHIPL, TGFB2, PPP2R1B, HECA, CDK2, CSE1L, CAND2, RPRML, SPATA25, TUSC1, UNG, CNIH4, PTGER2, HRK, ORC5, TSPAN3, IFT22, LSM5, MARK4, ATG101, PLEKHA1, FBXO28, CSPG4, TBX21, DNAJC11, GPATCH3, MTPN, PCSK1, FAM50A, DLG3, ARHGAP24, RUFY2, RAPGEF4, RUNX1, LYPD1, COMTD1, SLC25A11, BLOC1S2, GPAT4, DMTF1, ZFAND3, SLC16A13, TSPAN15, PDE8B, POGZ, PPM1B, YIF1A, JUNB, SAT1, UBR3, MGST2, HSPB8, PRPF38A, FAM117B, KIN, IRF2BPL, ATP1B2, ADRB1, ZNF697, CAMKK1, RBM45, RANBP10, GFPT2, SMYD5, SLC35E3, INHBB, LY6D, NSUN3, LAMTOR5, ZC3HC1, CHD7, SLC25A14, STRAP, NAA10, PTGFRN, NIP7, SLC2A13, FGFR1, RRAGB, NFE2L1, SPTY2D1, TMEFF2, RAC3, PRKAB2, PANK2, SLC4A4, TMEM117, LOXL3, CKM, AGAP2, CNKSR2, LETMD1, OLFM1, COPS4, STK26, PAIP2B, TMEM181, CIB2, NTRK3, MRPL57, SOX18, SLC36A2, IGFBP5, OSBPL3, SLC7A10, TPD52L1, UBE2O, TP53INP1, MAP2K3, MAT2A, SCN4A, BFSP2, KCNH2, PITHD1, KBTBD13, CA8, EFNA5, PPP2R2C, FABP7, CDK4, SF3B3, UNC5A, NGB, SOX8, ASIC2, STRIP1, CTBP2, GATM, SPNS2, BECN1, FOXF2, SEC11A, SAP30, NPTX2, GFOD2, RANBP17, STK11, BCAS2, ZCCHC3, CDC73, EED, HEXIM1, GLYR1, TEF, ZNF76, KAT5, TMEM252, WDFY2, WDR83, RGS7BP, FAM76A, SRXN1, KANSL2, BCL2L11, LDLRAD3, FOSL1, DNTTIP1, MED31, CLTA, DACH1, PPP2R2B, CENPQ, SF3A3, WSB1, FKBP14, FKBP1B, TMCC2, RANGRF, HS6ST2, SPSB4, YPEL2, RASSF1, MID2, PDRG1, DAZAP2, RBM18, FZD10, YY1, DCUN1D5, SH3KBP1, PRKAG2, PPP1R42, MAPRE1, APIP, KLHL13, RAB33A, PPIL1, RCOR3, DYRK2, DPCD, BATF, KCNK6, HBEGF, COX6A2, CCNY, CWF19L1, ABCD2, CLDN10, EIF4EBP3, AARD, BMP7, NPEPL1, CTDSPL, CCDC28A, KLHL11, RAB38, TRPM3, MTX3, ERLEC1, KCNF1, SDF2L1, CREBRF, KLHL34, IGSF9B, STC2, KLF5, LRRC3, FAM117A, TBX18, THOC1, CDC45, PAPPA, FBXO8, U2AF1L4, RAB3IL1, TMEM129, SGPP2, EIF4E3, ZKSCAN2, IFFO1, NRG2, CCDC89, PCSK2, POLR1C, CCDC85B, PATZ1, TMEM209, SNRPF, GPN2, TMEM151A, KDM5A, SNAP91, PDLIM3, PLCB1, LRRC17, BTG3, EXT1, CLK1, TIMP3, LRRC14B, POMT2, SCAMP1, WDR5B, DDIT4L, VPS53, CRTAP, HMGCLL1, TMX2, TSHZ3, CCT3, PSMC1, LRRC58, DEGS1, RND1, PIP4K2A, TMEM39B, HAPLN1, E2F6, WEE1, PANK3, DHX15
Column: 44307_2025_80_MOESM8_ESM.csv--Unnamed_0

Paper: PMC12460891
